Source: Rummagene, which extracts columns of genes from supplementary tables. Genes are given as human symbols even where the study used another organism, and not in the table's order.

Genes (123): STAM, CCR4, VDR, SAT1, PKM, HAPLN3, CSF1, ZC3H12D, STAC, FLVCR2, HLA-A, NCF4, GADD45A, CHRNA6, CCR8, CAVIN3, IL2RA, ENTPD1, PHTF2, TNFRSF4, RGS1, GAPDH, TNFRSF8, TOX2, FBLN7, ATP1A4, CEACAM1, LMCD1, PELI1, CLEC7A, LAYN, INPP5F, CD28, SLC16A1, COL9A2, SIRPG, TRAF1, GIMAP1-GIMAP5, TIGIT, ADAM12, ETV7, CTSC, GM2A, TBC1D4, SERPINE2, CTTNBP2NL, ZC2HC1A, IL1R2, TNFRSF11A, SDC4, TNFRSF18, SOX4, NAMPT, RTKN2, HACD1, IL2RB, CRADD, FOXP3, LRRC32, BATF, ADPRH, CSF2RB, CREM, PIM2, IL33R, PHACTR2, WHRN, ADAT2, PHLDA1, ATP6V0A1, IL1R1, PDGFA, GIMAP7, DUSP4, EBI3, PTP4A3, SLCO4A1, CORO1B, IL32, ICA1, IKZF2, CD79B, TNFRSF9, CD83, CCL22, IL12RB2, ANXA1, CD27, TMPRSS6, IKZF4, ACP5, IRF5, CTLA4, F5, TNFRSF1B, FANK1, TNFRSF13B, MYO5C, PTTG1, PTGIR, CD80, ASB2, DNPH1, GCNT1, LAIR2, LAPTM4B, SPATS2L, ZBTB32, NDFIP2, CD4, MAGEH1, SUOX, GK, PLA2G4C, SLC35F2, ICOS, PMAIP1, TBC1D8, CDKN1A, CARD16, CD177, IL21R, LTA
Column: mmc7.xlsx-Sheet1-Unnamed_0

Genes (1607): AFTPH, PDE4D, DPF2, GPR65, LRRC75A, TNF, RPL34, PLIN2, R3HDM1, HIF1A, KLRF1, PKM, PLEKHF1, RPL23A, PRKCA, GPR171, IL18R1, NDFIP1, GIMAP5, DMAC1, CMC1, OS9, MAST4, HNRNPA2B1, CEACAM1, CBX3, APLP2, GCNT1, ISCU, TXK, ABRACL, GNG2, ITGAM, MYO5A, HPGD, SPATS2L, ITGA1, ACTR3, TSPAN14, NOSIP, RIPOR2, SERPINB9, RBBP7, TMPO, AQP3, SNRPB, MFNG, HSPA1B, FGR, ARHGAP18, PPIB, SYNC, RPL11, SRSF5, PARP14, MRPS6, CDC25B, PTPN6, PSMB2, S100A6, SQOR, CD79B, MGAT1, SRI, UBR7, LAPTM4B, CD79A, ZNF410, GNLY, OGG1, CUL9, ZBTB32, TMC8, MKRN1, SMCHD1, PBXIP1, FERMT3, STAT3, CD74, GOLGA8B, PRG2, GLRX, FBL, TESPA1, LSP1, BTG3, DR1, PRDX2, PLEKHA1, AHR, ANXA2, SURF4, GNG5, SQSTM1, ARMH1, ADPRM, LAMTOR5, ARHGAP9, NMT2, SAMHD1, ANAPC11, WIPF1, EMP3, PDE4A, CDC42SE1, ANXA7, CKLF-CMTM1, CD8A, BATF, CCL20, NDFIP2, AP2M1, MKNK1, MOB1A, HMGB2, TGIF2-RAB5IF, VIM, MAPKAPK3, ENO1, CAPZA2, RPL30, CARHSP1, SUSD6, TPM4, PLAC8, MAL, TPI1, KLF3, PRF1, SH3BGRL, MAN1A2, CRADD, CALM1, RPS9, RPS5, NFAT5, NDUFV2, CLTA, CBX5, IMMT, RAP1A, ICOS, AKIRIN2, GPR25, IDI1, PRDX5, HLA-DPB1, RPL4, BRK1, MAP4K1, IL1R2, CLASP1, ITGB2, PIK3R5, EMB, NCKAP1L, PNISR, ADAM19, SIGIRR, SP140, SNX5, RCAN3, CXCL13, RPS16, NASP, DRAP1, CX3CR1, RUNX3, PRSS23, HMGN2, ABI2, OAS1, AK2, TRPS1, LEFTY1, CFLAR, PTPN4, SERINC5, IFI16, BHLHE40, MAGEH1, MYO7A, ATP8B4, IQGAP2, CALHM2, MRPL28, RPL39, RPL3, DBI, NCALD, KLF2, CEP78, TRAF3, SAMD3, RPL13A, RNF14, CTSH, CIAPIN1, SLC35F2, SVIL, KAT2B, LUC7L3, WHRN, UQCRH, COMT, CCR5, CARS1, CNP, COX5A, PSME3, IFI35, TPP1, GZMH, NCF4, BIRC3, USP28, CBFB, RNF31, STARD7, FANCL, OSTC, MBOAT1, MYO1G, RPL24, SLC75A1, LYST, ADGRG1, TMEM64, PARP9, LDHA, YWHAQ, MYBL1, NFKB1, PSMD11, GBP5, ATM, HADHA, ITM2C, VSIR, GABPB1, ARHGEF6, RBL2, PDE4DIP, NME1, DDIT4, ELMO1, DYNLRB1, ACP5, LIME1, DDX60, WARS1, SUMO2, PRDX1, SEC61A2, RPSA, LMAN2, LUC7L2, AHI1, ACTA2, CCR8, TTN, GRINA, PI16, UBB, SLC7A5, TRAPPC6A, SLC41A1, IL6R, SELENOK, RIC3, OAS3, PARK7, TRABD2A, PDP1, GPR174, SAMD9L, DGKA, NFKBIZ, PTCD1, VDR, RORC, CHD7, MIF, CCDC50, S100A10, S100A11, PHLDA1, MDM4, SMC4, FLT3LG, INPP4B, LY6E, ITGB1, SLA2, OCIAD2, TNIP2, UXS1, AOAH, PSMA2, CTSW, PAXX, ZBTB16, RAP1GAP2, LEPROT, SYT11, UTRN, RGS1, CDC123, FBXO32, CACYBP, ATXN7, TNFRSF8, FLVCR2, TMED2, DSTN, EPS15, NUDT5, HSPA5, HLA-DRB1, OSBPL5, ADRB2, SOCS3, NFKB2, FCGR3A, IL23R, TAFA2, COPE, MTHFD2, PLEK, SLC1A5, FCMR, HERPUD1, RNF138, MRPL51, FTL, REEP5, ECH1, SLC7A6, DARS1, MAT2B, ARHGAP45, PTPN7, IFITM1, ITGB7, RNF125, FYB1, RNF19A, SYTL2, SNRK, FCGR3B, LRBA, BSG, DPH5, SHKBP1, SUN2, NR1D1, CERK, LDHB, H2AZ1, ICAM2, GIMAP7, EIF4A2, RIN3, NR3C1, SESN3, COMMD3, LCP2, RPS10-NUDT3, STMP1, TNIP3, IL12RB1, HNRNPD, UBXN11, PRR5L, RANBP1, TRIP12, NEK7, TBXAS1, TCIRG1, CSGALNACT1, TNFAIP8, CYTH1, TSEN54, TMED10, SNX22, TRAFD1, NINJ1, PFDN5, GNA15, EIF5A, RPLP0, DDX24, CHKB, RPL14, LY9, GZMB, TXLNA, ENTPD1, IFI44L, CALM2, RPS3A, COLQ, BNIP3L, SUPT3H, GZMM, RNF166, RASGRF2, SNX14, HSPB1, GFI1, S1PR5, KLRB1, RPS18, RHBDD2, CYBA, LILRB1, TMX1, HINT1, CORO7, RPS25, PZP, UGP2, DUSP1, CCL3L1, IL4I1, SMCO4, RPS11, LY75, PLK3, LUZP1, FOXP3, NAP1L4, MICAL2, SLC4A7, VCL, DOCK10, LGALS9, PIM2, COMMD3-BMI1, GK, ZFAND5, PTK2B, GRK2, HSPD1, TYK2, RPL10, TRIM13, PLP2, TIAM1, LMCD1, RNF214, MZB1, NCR3, RPL36, PLEC, PYCR2, NELFE, ST3GAL1, LAG3, AKAP13, ARPC4, SH2D1A, CHST12, LDLRAP1, HLA-DQB1, GPANK1, PSMD9, GALNT1, ARNT, SPSB3, SSR3, BTF3, CADM1, SLC43A3, AP2S1, NHERF1, SYNCRIP, ARL6IP1, RPS29, ELOVL5, G3BP2, JAZF1, PCED1B, SLC25A5, PSMC3, ETV7, TADA3, TMIGD2, THEM4, ID2, PILRB, CD55, SEC14L1, SOX4, APOBEC3G, LIMS1, DENND1B, RAB5IF, HSP90AB1, RAD9A, GPI, PATJ, CXCR6, NME2, UBXN4, KLRD1, GPR183, IQGAP1, TM2D3, CD27, CD63, CTSL, CCL22, RPL27A, IGFLR1, PFKP, NDUFS6, TTC38, CTSA, F2R, ST6GAL1, COL9A2, RPL22, FOSB, BCL2L11, CERS5, GNAI2, CD70, HELZ, BABAM2, PPM1G, UBA52, EIF2S3, ZFP36L1, TNFSF10, NAP1L1, SIRPG, HOPX, IFI44, ARPP19, ACTG1, TACC1, FUT8, RAB27A, ACADVL, TLN1, ZYX, RAB29, NDUFA6, PRR29, TLE5, BBIP1, CCND3, ANKRD28, RPL32, RAN, LGALS3BP, ATP6V1G1, TNFRSF25, IL27RA, RPL8, SIRAL2, LPXN, C21orf91, SPECC1L, IRF7, CAPZA1, BACH2, PHACTR2, USP20, HNRNPM, PLTP, DYNLL1, NR4A1, MT2A, LPCAT1, NDUFC2, FAS, IRF4, SEC61B, SOCS1, IRF5, FOXO1, APOBEC3D, SF1, CEBPD, MCL1, DUSP2, LY6G5B, MYO1F, DNM2, SYTL1, ADTRP, RFX5, LSR, PPP2R1A, RALY, MAP2K2, CISH, ATXN1, RAPGEF1, RPLP1, IDS, ASXL2, IKZF4, PFN1, EVI2B, ABI3, LIMD2, PVRIG, NPAT, CD53, BTLA, UBL3, ADD3, PARP8, TOX2, UBASH3B, TRAF3IP3, OSTF1, APEX1, MBP, HTATIP2, LARS1, HLA-DPA1, VPS26A, SUB1, RAP2B, JUN, DHRS3, PSMA5, STOM, PTPRJ, NIBAN1, RPS23, FHIT, ESYT2, LPCAT3, SLC9B1, TCF7, STMN3, MEAF6, DNPH1, HSP90B1, IL2RA, TNFAIP3, CLEC7A, PPM1M, RESF1, TFRC, CCL3L3, PTPRCAP, TXNIP, EFHD2, DCAF13, TBX21, SAMD9, SORL1, COX6C, PTP4A3, CLTC, RABGAP1L, NEDD9, ATP1B3, PSMA6, CD164, GPA33, SDR39U1, EEF1G, DDOST, EFTUD2, NDUFS8, IL1R1, CLIC5, UBE2D2, SLAIN2, NFATC2, LEF1, SATB1, TPST2, GBP1, CCL3, FARSA, PSMC2, PSTPIP1, TRAT1, LST1, LMNA, PDE4B, ELK3, GPR155, APMAP, GIMAP4, RNF213, CDK2AP2, CALR, GAB3, SDC4, APOBEC3F, TPM3, RPS7, KDM5B, FSCN3, ACTN4, WDR83OS, FKBP8, NAAA, RPS27A, RPS10, RPL10A, AIF1, STX16, EPHA1, ATP5PF, LAPTM5, MAP2K3, GOLPH3, ABLIM1, PRKCB, CTNNA1, MYC, GNAS, PSMD1, TMEM63A, LTAP1, FLNA, CTSB, EIF3E, MSL3, IL16, HLA-DMA, RPL35A, C1orf56, CXCR4, CNST, SARAF, QTGAL, PTPN11, CMC2, PSMD13, SLC44A2, RSL1D1, ADCY3, ATP1B1, MDN1, EEF1A1, GTF3A, TMED9, RTRAF, PRPF40B, SESN1, EEIG1, ZNF48, RPL38, GGA2, SLC38A2, GSTP1, MAD2L2, NUCB2, PIM3, SLAMF7, TXNDC17, LRRC61, PMF1-BGLAP, PTTG1, OAS2, GATA3, COTL1, NDRG1, TNFSF14, PDAP1, PRKAR1B, STN1, GCHFR, KLF6, BBLN, TMPRSS3, TNFRSF18, LAYN, ITGA4, LPCAT4, PARP10, RPSA2, CD99, IKZF3, ABCB1, RBX1, RAB11FIP1, UTS2, TLK1, VMP1, APOBEC3C, RPS15A, C12orf75, OXNAD1, RPS12, SIT1, PAG1, NAMPT, FOXP1, EWSR1, FIBP, HSPA1L, EIF4B, THRA, ADAT2, MYO1E, SCO2, SMS, COMMD4, CSNK2B, INPP1, RGS10, FMC1-LUC7L2, PGGHG, GLUL, EEF2, ADA2, SEC61A1, SRGAP3, FKBP5, RARG, EGLN2, VSIG1, TMEM131L, CMPK2, TNFRSF1B, ITGA6, CYTIP, CARD10, ADGRE5, SLC12A7, NACA, IKZF2, PPP4C, LTA, CYB561, CD300A, CD320, UQCRC1, HIGD1A, SNX17, LAX1, COX7B, PRKAR1A, CDC14A, LITAF, MLF2, GOT2, SERTAD2, SPOCK2, IRF1, FKBP1A, PHTF2, CD52, PDE3B, EZR, CRIM1, SH3BGRL3, COPB1, CRACR2A, NFKBIA, ICA1, AGO2, TNFRSF4, GLG1, PSMA1, RPL17, CCM2, MGAT4A, PLXND1, HLA-DQA2, CCND2, HACL1, ALOX5AP, GSTK1, ZNF683, CHMP2A, TTC16, BUD31, TTC39C, RPS20, ZC2HC1A, RPS13, GPX1, PROSER1, ILF2, CD59, RPS27, DYNC1I2, GFUS, DCTN5, SAT1, ZFP36, TYMP, CBLB, IFI6, UBE2A, CCL5, TRNT1, USP47, PSMA4, PBX4, NLRP1, RHOC, PASK, OTUD5, SARDH, NBDY, IPCEF1, CKLF, RSAD2, SLC4A10, EBI3, FOSL2, HLA-DQB2, MCM2, OSBPL9, RPL26, HDLBP, GBP4, SS18, SGTB, GSTO1, CTLA4, PPP1CC, GRSF1, SEC11C, PTPN22, DNAJC8, ARPC2, KRT81, DPP4, NUCLEOLIN, ESYT1, SLAMF1, SYNGR2, QSOX1, CSNK1A1, CLIC1, CD47, RASA3, DHX15, VCF1, NELL2, ZNRF1, RPL13, CNN2, HLA-C, CD96, SLC3A2, SGMS1, PTP4A2, MIIP, CDIP1, EPHX2, HM13, ANTXR2, SOD1, PPP3CA, LRRN3, PAM, MTERF4, TOX, NABP1, NKG7, KIAA0319L, DUSP6, CD44, NIPAL3, ARRDC3, TBK1, CD7, PRKCH, ANP32E, QTMAN, U2AF1L4, RPL37, ATP5MC3, ZEB2, GLCCI1, LCP1, KLRG1, CSRNP1, SMARCA2, ARID5A, P2RY10, TNFSF4, PRORP, C5orf58, SDF4, TGFBR3, AP3S1, PLSCR3, CORO1C, LAIR2, ARHGAP15, TARP, AGFG2, EOMES, LRRC8D, AHNAK, ASB2, EEF1D, PTBP1, RBBP4, SELENOH, RPS21, PTMS, IRF9, HSD17B10, WNK1, TNFRSF9, PTGER4, MVP, CCL4L1, HIVEP3, ETFB, GBP2, C16orf54, PPP1R2, RPL31, PSAP, ATP2B1, TBC1D8, ADRM1, ATP5MG, S100A4, TBCD, POLR2K, GAPDH, ATF4, XCL2, TMCO1, HLA-DRB5, FCRL3, SCML4, CD84, VOPP1, CD69, SAMSN1, PGAM1, EPB41, KDM2A, TOB1, RPL18A, SEC11A, LTB, IFIT1, ANXA5, RPS6KA1, CA6, RPS8, MYL6, GTF2I, GZMA, PTPN13, TUBB, PRNP, HNRNPLL, IL6ST, GOLGA8A, RPL29, PFKFB3, BIN1, EEF1B2, CEACAM21, PSMC4, CD3G, LAPTM4A, STAT4, STK38, NOP53, IRAG2, CD28, GALNT2, PRDX6, BCL2L1, ITGAE, FABP5, ACOT9, SYTL3, SH2D2A, HLA-DRA, DTX3L, LAP3, COX8A, CLINT1, ISG15, CLIC3, IL7R, CASP8, SELENOT, GADD45A, ATP2B4, RPS19, RASGRP2, CLNS1A, RPL6, MAP4, BMAL1, CST7, RPL12, TRPT1, RGS2, ZGPAT, ZBED2, TAP1, CTSC, PLAAT4, FBLN7, NAGK, STK17B, LPAR6, NOP10, PERP, CAMK4, HMGN1, ANKRD55, NBN, JAML, PATL2, CCDC88C, SASH3, DUSP4, PDCD4, PRDX3, SNTB2, PMVK, TSHZ2, BST2, BIN2, ARPC1B, C3AR1, PHPT1, RPS2, PER1, CAPG, MPZL3, FAU, CSNK1G1, UBC, MLXIP, ATP8A1, KIAA1671, TOMM5, CYTH4, SELPLG, OASL, CD226, TC2N, ITM2A, ATP5IF1, ABHD2, RASAL3, FAM53B, RAB10, PIK3IP1, FASLG, MYOM2, HOMER3, CASP1, PSMD8, CLSTN3, RPS24, CIAO2B, SUMO1, WDFY1, ANXA1, SEM1, RBM8A, C1orf21, IL21R, PSMB8, ANAPC16, CCR6, CD83, PLXDC1, GATC, SKIL, EIF3L, ARHGEF18, UBQLN2, HNRNPA1, C1orf162, CLPP, IFNG, MAP3K1, UBA1, PLEKHO2, IFNGR1, EML4, MIS18BP1, S100PBP, EIF3H, TSPYL2, REL, CTSD, HCST, ATP6V1B2, STIP1, EIF4G2, A2M, GIMAP1, PLAAT3, ODF2L, STAU1, RPL7A, AGFG1, CD80, SLC2A3, BTN3A1, SLC4A5, KRT86, TMEM243, OSTM1, ATP6V1C2, CBLL1, MTSS1, CD177, PABPC1, FYN, TSPAN32, VDAC1, WSB1, CDK5RAP3, CDC42EP3, KIF5B, PGK1, MTREX, PRMT2, SLC25A3, NDUFB3, POR, SIPA1L1, TAGAP, ZBTB25, TIGIT, SPTBN1, WDR1, KLF7, TET2, PPP2R2B, RORA, MCMDC2, BLOC1S1, FYCO1, RPL28, NRBP1, RPL27, JUNB, STING1, TNRC6B, PPP5C, PPA1, ARLN, EPSTI1, SH3BP5, RNF115, PCNX1, LEPROTL1, ARAP2, TBC1D4, CTC1, FXYD5, RAC2, RPS4X, ELAPOR1, ASCC3, SPCS1, ZNF267, CREB3L2, YARS1, TUT7, TRADD, BCL2, GNA13, CHMP5, MDH1, EMC7, DIP2A, CD82, MS4A1, SELL, POM121, PMAIP1, IL10RA, CCDC167, RTCA, HNRNPL, NUDT21, ATP5F1B, CCR7, DOK2, NAB1, IDH2, CNOT9, THEMIS, CLDND1, IL10RB, TNIP1, ATP5F1C, CCDC6, CORO1A, UBE2G2, GNL3, ACTN1, DTHD1, ARL4C, HNRNPU, SUSD3, UBE2L6, PELO, LDLRAD4, CASP6, PARVG, CARD16, SLC5A3, RAPGEF6, XAF1, IL2RB, LIMK2, JARID2, DSEL, BEX3, PLPP1, IL4R, RPL35, ARGLU1, RPL5, ELL, ITPR1, HUWE1, UBE2N, TBL1XR1, LPAR5, CHMP7, GIMAP1-GIMAP5, MX1, PSME2, CDV3, GRN, XCL1, CRTC3, ABCA2, IVNS1ABP, NDUFB11, PRDM1, RPS3, HSBP1, ECE1, HAVCR2, EHD1, RAB3GAP1, TANK, RHOA, MAP1LC3A, CYBC1, CD2, ANKRD10, KCNN4, IFI27L2, CYCS, ATP10D, FGFBP2, LY75-CD302, RPA3, CAB39, AGAP2, BTG1, GZMK, EIF2AK2, HSPA1A, SLC39A1, PSIP1, BUD23, ZFP36L2, NAA16, TRAF1, DENND2D, VPS25, TRAF5, S1PR1, WDR83, KLRC3, MCUB, PTP4A1, USP18, MRPL27, STPG4, PTGDR, PDCD1, ARF4, PDIA6, KLRC2, ARHGAP25, ANP32A, SLA, SRA1, PDIA3, CORO1B, MLLT3, HNRNPF, OPRM1, VCP, SNAP47, GALNT10, CTNNB1, RPS6, SRGN, FOS, MSN, HELB, PLEKHG3, UPP1, KHDRBS1, CD2BP2, C7orf25, GPR108, COPZ1, SPN, SMDT1, INPP5F, HAPLN3, EIF3F, SZRD1, NSMCE1, RPL15, BUB3, PTPN2, SPG11, EED, S1PR4, IL18RAP, ADAM12, CD101, UCP2, PICALM, NPDC1, CHST11, CD8B, POMP, HMCES, GALT, SEL1L3, COX4I1, ARID1A, RNF149, GPAA1, BTN3A2, GALM, NSF, SERPINE2, THADA, UXT, CDK6, GLIPR2, CSF1, MPRIP, PPP2R5D, CXCR3, RASSF1, CHN1, CENPN, DEK, RPS15, CD48, RPL23, POLG, TAF7, CCL4, CLIP1, YWHAE, CA5B, RPN1, CCDC66, DYNLT1, TSPAN5, RAB37, HLA-DQA1, RPL18, PXN, SRSF6, CAMK1, EIF4G1, TP53INP1, TMEM204, CISD2, RPL37A, LASP1, ARL3, TXN, LYAR, CRIP2, CAPZB, LRRC8B, RAP1B, KCNA3, NDUFC2-KCTD14, FAM107B, NAPA, CALM3, LGALS1, GPRIN3, KLRC1, MFSD6, ST13, CDKN1A, EDARADD, PDS5A, ERN1, CRTAM, FRMD4B, TMEM123, HADHB, FCRL6, PIP4K2A, COMMD6, CD40LG, BCL6, SPON2, H3-3B, PSMB6, PLEKHB1, NOP58, MT1A, KRI1, ATP5MF-PTCD1, IL2RG, FBXO10, RHOG, TPT1, SRRT, TTC3, DEF6, ATP5MF, TXN2, SPPL2A, PLSCR1, PTPN1, CREM, SCAMP2, PCNX2, FAAH2, EVL, NPM1, LGALS3, DGKH, PPP1CA, PDK1, MAF, SLC25A45, TNFSF8, SNX9, DENR, MCM5, CMTM6, CALCOCO2, CPD, RNASET2, PSMB3, RPS14, APBA2, CCR10, PTGER2, LMAN1, ARF6, IL12RB2, ANP32B, IFITM2, TMEM167A, RUNX2, RPL19, SLC16A1, SND1, HSPE1, GNPTAB, ITGAL, CD58, PLEKHG2, PPP1CB, STAT1, ACAA2, SYNE1, RAB1B, SFXN1, SRSF9, RBPJ, MR1, RACK1, CAND1, PYHIN1, RPLP2, TPP2, CAPN2, LAMP2, RTF2, NDUFB9, SNURF, SLF1, TOMM7, NCOA3, DUSP16, RPL9, FMNL3, RPL17-C18orf32, PPP1R16B
Column: mmc3.xlsx-Sheet1-Gene_Symbol

Genes (46): TMED5, IL17RB, MAT2A, GM2A, HACD1, GCNT1, HPRT1, SLC6A6, ADAM12, LPIN1, ACSL4, ZFP36L2, CCR8, SLC16A1, YWHAE, PIKFYVE, PPIG, TMX1, ELOVL1, ZC2HC1A, LMNA, IL1R2, CSE1L, SDC4, CCR6, ZBED2, CISH, FBXL5, PLEKHO2, LASP1, GBP4, EBI3, CDK17, ZNF292, PAPSS1, CCND2, ACSL1, BCLAF1, IL1R1, ANXA7, ASXL1, PRKAR1A, CD177, CPEB4, CTNNB1, FANK1
Column: mmc8.xlsx-mk_subCTLA4__ADAM12Cut-gene; mmc2.docx-1-gene

Paper: PMC8591366
